Paper: PMC11755918
Gene lists read by software from the paper's tables and supplementary files (Rummagene). Names were converted to human gene symbols, whatever the organism studied; row order is not kept.

Column: 13567_2025_1451_MOESM3_ESM.xlsx-Sheet1-Unnamed_2
Genes (513): A2M, ABAT, ABCC3, ABHD15, ACER2, ACO1, ACOD1, ADAM19, ADAMTS14, ADAMTSL4, ADD2, ADGRE3, ADGRL2, ADISSP, ADORA1, AGPAT2, AGR2, AGRN, ALAD, ANKLE1, ANKRD22, ANKRD33B, AOAH, ARAP3, ARF4, ARG1, ARHGAP32, ARL4A, ARRDC3, ART5, ASB13, ASF1B, ATG4A, ATOSB, ATP10A, ATP6V1C2, AURKB, AXL, B4GALNT1, BABAM1, BATF, BCL2L1, BCL6, BCO2, BCORL1, BCR, BHLHE40, BIRC5, BLVRB, BMX, BPGM, BST2, C4BPA, C4orf33, C5AR1, CA2, CADM1, CALCRL, CALR, CAMKK1, CAPNS1, CARD9, CARHSP1, CARMIL3, CCDC24, CCDC28A, CCDC42, CCL3L1, CCL5, CCNDBP1, CCNJL, CCR3, CCR4, CCR5, CCRL2, CCS, CD14, CD163, CD200R1, CD82, CD8A, CEBPA, CECR2, CENATAC, CENPO, CENPT, CERKL, CERS4, CFAP46, CFAP54, CGAS, CGRRF1, CHAC2, CHI3L1, CHST15, CIRSR, CKAP4, CKS2, CLEC14A, CLEC1B, CLIC2, CLNK, CMAS, CMPK2, CMTR1, CMYA5, COL14A1, COL18A1, COL3A1, CORO6, COX16, COX17, COX7A1, CPT1A, CREB3L3, CREG1, CRISP2, CRISP3, CRISPLD2, CSF1, CSF1R, CST3, CST7, CTBP2, CTNND1, CUBN, CWF19L2, CX3CR1, CXCL10, CXCR4, CXCR5, CYB5A, DAPK2, DBN1, DDX60, DENND11, DGKG, DHRS4, DHX58, DIXDC1, DLG3, DMTN, DNAJB13, DNAJB2, DOP1B, DUS2, DUSP12, DUSP5, DYRK3, DYSF, E2F2, EGFL7, EMILIN2, ENC1, ENPP1, EOMES, EPB42, EPS8, EPSTI1, ERCC6L, EREG, ERG, ERMAP, ETFRF1, ETS2, ETV7, F12, F7, FAM135A, FAM178B, FAM20C, FASLG, FBXO39, FBXO7, FBXO9, FCER2, FCGR1A, FCN2, FCRL4, FCRLA, FFAR2, FIS1, FLYWCH2, FN1, FNDC3B, FOXS1, GABARAPL1, GAREM1, GATA1, GCAT, GHITM, GLIS3, GMPPA, GNLY, GPAT4, GPNMB, GPR19, GPR84, GSTK1, GSTO1, GTSF1, GXYLT2, GYPC, GZMA, GZMB, GZMK, GZMM, H1-0, H1-3, H1-4, H2AJ, H2BC15, H2BC3, HAGH, HAVCR2, HBM, HBQ1, HBZ, HEMGN, HERPUD2, HES4, HGF, HHEX, HK2, HMBS, HMCN1, HMG20B, HNF4A, HSF4, HSPA8, HSPG2, HSPH1, HTR7, IDO1, IFI6, IFIH1, IFIT1, IFIT5, IFNG, IFT27, IGSF10, IL10, IL18, IL22RA2, IL33R, IL5, IL9R, INMT, INO80C, IPMK, IRF9, IRS2, ISG15, ISG20, ITM2A, JOSD2, JUP, KBTBD7, KCNB1, KCNT1, KDM6B, KEL, KIAA0513, KIF13A, KLF1, KLF11, KLF5, KLHL13, KLHL36, KLRK1, LAMB1, LGALS3, LGI4, LONRF3, LRRC70, LRRK2, MAMDC2, MAOA, MAP10, MAP1LC3B, MAP3K9, MAPK13, MAPK4, MARCHF3, MASP1, MAX, MCM10, MCM2, MED8, MEDAG, MEGF9, MERTK, MIOX, MITF, MMP17, MMP25, MNDA, MOB2, MSL1, MT-ND6, MTMR11, MX1, MX2, MXI1, MYBPH, MYL2, NACC2, NATD1, NCOA4, NCR1, NECTIN1, NEK6, NETO2, NFE2, NHEJ1, NIPAL1, NIPAL4, NKG7, NLRP12, NME4, NOS2, NPR3, NRP2, NTN4, ODAD2, OLFM1, OSCP1, OSM, P2RY13, PACSIN1, PARM1, PARP11, PARP3, PCDH18, PDXK, PDZD11, PEF1, PFKFB2, PFN2, PHETA1, PIK3R3, PIN4, PKN3, PLAC8, PLBD1, PLBD2, PLEKHA5, PLK1, PLSCR1, PLXNB2, PM20D2, PMAIP1, PODXL2, POU2F2, PPARGC1B, PPFIBP2, PRDX2, PRF1, PRXL2A, PSMF1, PYY, QPCT, RAB11FIP4, RAB3IL1, RAB8A, RAD23A, RBM38, RBM48, RBX1, REEP1, REPS1, RGCC, RGS1, RHAG, RHCE, RHEX, RHPN2, RIGI, RIN2, RMI1, RNF128, RP2, RSAD2, RSPH9, RUNDC3A, RUSC2, S100A11, S100A6, S1PR5, SAMD3, SCRG1, SEC62, SEPTIN12, SERINC2, SERPINB8, SERPING1, SGK1, SGK3, SH2B2, SH3BP5, SH3PXD2B, SHE, SHISA5, SHOC1, SHTN1, SIAH2, SIGLEC1, SLAMF8, SLC11A1, SLC15A2, SLC16A14, SLC16A6, SLC16A7, SLC25A38, SLC2A13, SLC38A5, SLC4A1, SLC5A2, SLFN14, SLPI, SMAD9, SMIM5, SMOX, SNCG, SPC24, SPINK4, SPP1, SRSF12, SRXN1, SS18L2, ST3GAL5, STAC3, STEAP3, STEAP4, STMP1, STOML1, STOML2, STXBP1, SYNC, SYT11, SYT3, TAX1BP1, TBC1D8B, TBX21, TECTA, TGFBI, TIGIT, TIMP1, TMCC2, TMEM156, TMEM225B, TMEM229B, TMEM47, TMEM86B, TMPRSS13, TNFRSF19, TNFRSF21, TNFSF10, TNFSF11, TNNI2, TNS3, TOR3A, TP53I13, TP73, TPPP, TPPP3, TRAK2, TRIM10, TRIM58, TRIM72, TRPM2, TSKU, TSPAN2, TSPO2, TTF2, UBAC1, UBB, UBE2C, UBE2O, UBL7, UBTD1, UQCR10, UROD, UROS, USP18, USP35, VASH1, VLDLR, VNN1, VPS37C, VSIG10, VSTM4, VWA7, VXN, WDFY3, WLS, WSCD1, XIRP2, YIPF3, YOD1, YPEL3, YPEL4, YPEL5, ZBP1, ZBTB32, ZFYVE9, ZMAT5, ZNF467, ZNF514, ZNF618, ZNF648, ZNHIT1, ZSWIM1

Column: 13567_2025_1451_MOESM8_ESM.xlsx-Sheet1-Unnamed_2
Genes (498): A2M, ABAT, ABHD15, ACER2, ACO1, ACOD1, ACVR1B, ADAM19, ADAMTS14, ADAMTSL4, ADD2, ADGRE1, ADGRE3, ADGRL2, ADISSP, ADORA1, AGPAT2, AGR2, AGRN, ALAD, ANKLE1, ANKRD22, ANKRD33B, AOAH, ARAP3, ARF4, ARG1, ARHGAP32, ARL4A, ARRDC3, ART5, ASB13, ASF1B, ATG4A, ATOSB, ATP10A, AURKB, AXL, B4GALNT1, BABAM1, BATF, BATF3, BCL2L1, BCL6, BCO2, BHLHE40, BIRC5, BLVRB, BMX, BPGM, BST2, C4BPA, C4orf33, C5AR1, CA2, CADM1, CALCRL, CALR, CAMKK1, CAPNS1, CARD9, CARHSP1, CARMIL3, CASTOR2, CCDC24, CCDC28A, CCDC42, CCL3L1, CCL5, CCNDBP1, CCNJL, CCR3, CCR4, CCR5, CCRL2, CCS, CD14, CD163, CD82, CD8A, CEBPA, CECR2, CENATAC, CENPO, CENPT, CERS4, CFAP54, CGAS, CGRRF1, CHAC2, CHI3L1, CHST15, CIRSR, CKAP4, CLEC14A, CLEC1B, CLIC2, CLNK, CLRN3, CMAS, CMPK2, CMTR1, CMYA5, COL14A1, COL18A1, CORO6, COX16, COX17, COX7A1, CPT1A, CREB3L3, CREG1, CRISP2, CRISP3, CRISPLD2, CSF1, CSF1R, CST3, CST7, CTBP2, CTNND1, CUBN, CWF19L2, CX3CR1, CXCL10, CXCR5, CYB5A, DAPK2, DBN1, DDX60, DENND11, DGKG, DHRS4, DHX58, DIXDC1, DLG3, DMTN, DNAJB13, DNAJB2, DOP1B, DUS2, DUSP12, DUSP5, DYRK3, DYSF, E2F2, EGFL7, EMILIN2, ENC1, EOMES, EPB42, EPS8, EPSTI1, ERCC6L, EREG, ERG, ERMAP, ETFRF1, ETS2, ETV7, F7, FAM135A, FAM178B, FAM20C, FASLG, FBXO39, FBXO7, FBXO9, FCGR1A, FCN2, FCRLA, FFAR2, FIS1, FLYWCH2, FN1, FNDC3B, FOXS1, GABARAPL1, GAREM1, GATA1, GCAT, GHITM, GLIS3, GMPPA, GNLY, GPAT4, GPNMB, GPR19, GRIN2A, GSTK1, GSTO1, GTSF1, GXYLT2, GYPC, GZMA, GZMB, GZMK, GZMM, H1-0, H1-3, H1-4, H2AJ, H2BC11, H2BC15, H2BC3, H4C9, HAGH, HAVCR2, HBM, HBQ1, HBZ, HEMGN, HERPUD2, HES4, HGF, HHEX, HK2, HMBS, HMCN1, HMG20B, HNF4A, HSF4, HSPH1, HTR7, IDO1, IFI6, IFIH1, IFIT1, IFIT5, IFNG, IFT27, IGSF10, IL10, IL18, IL22RA2, IL33R, IL5, IL9R, INMT, INO80C, IPMK, IRF9, IRS2, ISG15, ISG20, ITM2A, JOSD2, KBTBD7, KCNB1, KCNT1, KDM6B, KEL, KIAA0513, KIF13A, KLF1, KLF5, KLHL13, KLHL36, KLRK1, LGALS3, LGI4, LONRF3, LRRC70, LRRK2, MAMDC2, MAOA, MAP1LC3B, MAP3K9, MAPK13, MAPK4, MARCHF3, MASP1, MAX, MCM10, MCM2, MED8, MEDAG, MEGF9, MERTK, MIOX, MITF, MMP25, MNDA, MOB2, MRC2, MS4A8, MSL1, MT-ND6, MTMR11, MX1, MX2, MYBPH, MYL2, NACC2, NATD1, NCOA4, NCR1, NECTIN1, NETO2, NFE2, NHEJ1, NIPAL1, NIPAL4, NKG7, NLRP12, NME4, NOS2, NPR3, NRP2, NTN4, ODAD2, OLFM1, OSCP1, OSM, P2RY13, PACSIN1, PARM1, PARP11, PARP3, PCDH18, PDGFB, PDXK, PDZD11, PEF1, PFKFB2, PFN2, PHETA1, PIN4, PKN3, PLAC8, PLBD1, PLBD2, PLEKHA5, PLK1, PLSCR1, PLXNB2, PM20D2, PMAIP1, PODXL2, POU2F2, PPARGC1B, PPFIBP2, PRDX2, PRF1, PRXL2A, PSMF1, PYY, QPCT, RAB11FIP4, RAB3IL1, RAB8A, RAD23A, RBM38, RBM48, RBX1, REEP1, REPS1, RGCC, RGS1, RHAG, RHCE, RHEX, RHPN2, RIGI, RIN2, RMI1, RNF128, RP2, RSAD2, RSPH9, RTN4R, RUNDC3A, RUSC2, S100A11, S100A6, S1PR5, SAMD3, SCRG1, SEC62, SEPTIN12, SERINC2, SERPINB8, SERPING1, SGK1, SGK3, SH2B2, SH3BP5, SH3PXD2B, SHE, SHISA5, SHOC1, SHTN1, SIAH2, SIGLEC1, SLAMF8, SLC11A1, SLC15A2, SLC16A14, SLC16A6, SLC16A7, SLC25A38, SLC2A13, SLC38A5, SLC4A1, SLC5A2, SLCO2B1, SLFN14, SLPI, SMAD9, SMIM5, SMOX, SNCG, SPARC, SPC24, SPINK4, SPP1, SRSF12, SRXN1, SS18L2, ST3GAL5, STAC3, STEAP3, STEAP4, STOML1, STOML2, STXBP1, SYNC, SYT11, SYT3, TAX1BP1, TBC1D8B, TBX21, TCN1, TECTA, TGFBI, TIGIT, TMCC2, TMEM156, TMEM225B, TMEM229B, TMEM86B, TMPRSS13, TNFRSF19, TNFRSF21, TNFSF10, TNFSF11, TNNI2, TNS3, TOR3A, TP53I13, TP73, TPPP3, TRAK2, TRIM10, TRIM58, TRIM72, TSKU, TSPAN2, TSPO2, TTF2, UBAC1, UBALD1, UBB, UBE2C, UBE2O, UBL7, UBTD1, UPP1, UQCR10, UROD, UROS, USP18, USP35, VASH1, VLDLR, VNN1, VPS37C, VSIG10, VSTM4, VWA7, WDFY3, WLS, WSCD1, XIRP2, YIPF3, YOD1, YPEL3, YPEL4, YPEL5, ZBP1, ZFYVE9, ZMAT5, ZNF467, ZNF514, ZNF618, ZNF648, ZNHIT1, ZSWIM1

Column: 13567_2025_1451_MOESM8_ESM.xlsx-Sheet1-Unnamed_3
Genes (544): A2M, ABAT, ABHD15, ACER2, ACO1, ACOD1, ACVR1B, ADAM19, ADAMTS14, ADAMTSL4, ADD2, ADGRE1, ADGRE2, ADGRE3, ADGRL2, ADIPOR1, ADISSP, ADORA1, AGPAT2, AGR2, AGRN, AHNAK2, ALAD, ANKLE1, ANKRD22, ANKRD33B, AOAH, ARAP3, ARF4, ARG1, ARHGAP32, ARL4A, ARRDC3, ART5, ASB13, ASF1B, ATG4A, ATOSB, ATP10A, AURKB, AXL, B4GALNT1, BABAM1, BATF, BATF3, BCHE, BCL2L1, BCL6, BCO2, BHLHE40, BIRC5, BLVRB, BMX, BPGM, BST2, C4BPA, C4orf33, C5AR1, CA2, CADM1, CALCRL, CALR, CAMKK1, CAPNS1, CARD8, CARD9, CARHSP1, CARMIL3, CASTOR2, CCDC24, CCDC28A, CCDC42, CCL24, CCNDBP1, CCNJL, CCR3, CCR4, CCR5, CCRL2, CCS, CD14, CD163, CD1A, CD300H, CD36, CD82, CD8A, CEBPA, CECR2, CENATAC, CENPO, CENPT, CERS4, CFAP54, CGAS, CGRRF1, CHAC2, CHI3L1, CHST15, CIRSR, CKAP4, CKS2, CLEC14A, CLEC1B, CLEC4A, CLIC2, CLNK, CLRN3, CMAS, CMPK2, CMTR1, CMYA5, COL14A1, COL18A1, CORO6, COX16, COX17, COX7A1, CPT1A, CREB3L3, CREG1, CRHR1, CRISP2, CRISP3, CRISPLD2, CSF1, CSF1R, CST3, CST7, CTBP2, CTNND1, CUBN, CWF19L2, CX3CR1, CXCL10, CXCR5, CYB5A, CYP2J2, DAPK2, DBN1, DDX60, DENND11, DGKG, DHRS4L2, DHX58, DIXDC1, DLG3, DMTN, DNAH12, DNAJB13, DNAJB2, DOP1B, DUS2, DUSP12, DUSP5, DYRK3, DYSF, E2F2, EGFL7, EMILIN2, ENC1, EOMES, EPB42, EPS8, EPSTI1, ERCC6L, EREG, ERG, ERMAP, ERVW-1, ETFRF1, ETS2, ETV7, EXOC3L2, F7, FAM135A, FAM178B, FAM20C, FASLG, FBXO39, FBXO7, FBXO9, FCN2, FCRL5, FCRLA, FFAR2, FIS1, FLYWCH2, FN1, FNDC3B, FOXS1, GABARAPL1, GAREM1, GATA1, GCAT, GHITM, GLIS3, GMPPA, GNLY, GPAT4, GPNMB, GPR19, GRIN2A, GSTK1, GSTO1, GTSF1, GUCY2C, GXYLT2, GYPC, GYPE, GZMA, GZMH, GZMK, GZMM, H1-0, H1-3, H1-4, H2AC11, H2AJ, H2BC11, H2BC15, H2BC3, H2BC7, H2BC9, H3C15, H4C1, H4C9, HAGH, HAVCR2, HBM, HBQ1, HBZ, HEMGN, HERPUD2, HES4, HGF, HHEX, HK2, HMBS, HMCN1, HMG20B, HNF4A, HOPX, HSF4, HSPH1, HTR7, ICAM4, IDO1, IFI6, IFIH1, IFIT3, IFIT5, IFNG, IFT27, IGSF10, IL10, IL18, IL22RA2, IL33R, IL5, IL9R, INMT, INO80C, IPMK, IRF9, IRS2, ISG15, ISG20, ITM2A, JOSD2, JPT2, KBTBD7, KCNB1, KCNT1, KDM6B, KEL, KIAA0513, KIF13A, KLF1, KLF4, KLF5, KLHL13, KLHL36, KLRC1, KLRC4, KLRD1, KLRG1, KLRK1, LGALS3, LGALS9B, LGI4, LONRF3, LRRC70, LRRK2, MAMDC2, MAOA, MAP1LC3B, MAP3K9, MAPK13, MAPK4, MARCHF3, MASP1, MAX, MCM10, MCM2, MED8, MEDAG, MEGF9, MERTK, MICB, MIOX, MITF, MMP25, MNDA, MOB2, MRC2, MS4A8, MSL1, MTMR11, MX1, MX2, MYBPH, MYL2, MYOM2, NACC2, NATD1, NCOA4, NCR1, NECTIN1, NEMP2, NETO2, NFE2, NHEJ1, NIPAL1, NIPAL4, NKG7, NLRP12, NME4, NOS2, NPR3, NRP2, NTN4, ODAD2, OLFM1, OSCP1, OSM, P2RY13, PACSIN1, PADI4, PARM1, PARP11, PARP3, PCDH18, PCTP, PDGFB, PDXK, PDZD11, PDZK1IP1, PEF1, PFKFB2, PFN2, PHETA1, PHOSPHO1, PIN4, PKN3, PLAC8, PLBD2, PLEKHA5, PLK1, PLSCR1, PLXNB2, PM20D2, PMAIP1, PODXL2, POU2F2, PPARGC1B, PPFIBP2, PRF1, PRXL2A, PSMF1, PYY, QPCT, RAB11FIP4, RAB3IL1, RAB8A, RAD23A, RBM38, RBM48, RBX1, REEP1, REPS1, RGCC, RGS1, RHAG, RHCE, RHEX, RHPN2, RIGI, RIN2, RMI1, RNF128, RP2, RSAD2, RSPH9, RTN4R, RTP4, RUNDC3A, RUSC2, S100A11, S100A6, S1PR5, SAMD3, SCRG1, SDS, SEC62, SEPTIN12, SERINC2, SERPINB8, SERPING1, SGK1, SGK3, SH2B2, SH3BP5, SH3PXD2B, SHE, SHISA5, SHOC1, SHTN1, SIAH2, SIGLEC1, SIRPD, SLAMF8, SLC11A1, SLC15A2, SLC16A14, SLC16A6, SLC16A7, SLC25A38, SLC2A13, SLC38A5, SLC4A1, SLC5A2, SLCO2B1, SLFN14, SLPI, SMIM5, SMOX, SMTNL1, SNCG, SP100, SPARC, SPC24, SPINK4, SPP1, SRSF12, SRXN1, SS18L2, ST3GAL5, STAC3, STEAP3, STEAP4, STMP1, STOML1, STOML2, STXBP1, SYNC, SYT11, SYT3, SYTL2, TAX1BP1, TBC1D8B, TBX21, TCN1, TECTA, TGFBI, TIGIT, TJP2, TLR9, TMCC2, TMEM14C, TMEM156, TMEM225B, TMEM229B, TMEM37, TMEM86B, TMPRSS13, TNFRSF19, TNFRSF21, TNFSF10, TNFSF11, TNNI2, TNS3, TOR3A, TP53I13, TP73, TPPP3, TRAK2, TRIM10, TRIM58, TRIM72, TSKU, TSPAN2, TSPO2, TTF2, UBAC1, UBALD1, UBB, UBE2C, UBE2O, UBL7, UBTD1, UPP1, UQCR10, UQCRH, UROD, UROS, USP18, USP35, VASH1, VLDLR, VNN1, VPS37C, VSIG10, VSTM4, VWA7, WDFY3, WFDC12, WLS, WSCD1, XIRP2, YIPF3, YOD1, YPEL3, YPEL4, YPEL5, ZBP1, ZFYVE9, ZMAT5, ZNF467, ZNF514, ZNF618, ZNF648, ZNHIT1, ZSWIM1

Column: 13567_2025_1451_MOESM8_ESM.xlsx-Sheet1-Unnamed_4
Genes (545): A2M, ABAT, ABHD15, ACER2, ACO1, ACOD1, ACVR1B, ADAM19, ADAMTS14, ADAMTSL4, ADD2, ADGRE1, ADGRE2, ADGRE3, ADGRL2, ADIPOR1, ADISSP, ADORA1, AGPAT2, AGR2, AGRN, AHNAK2, ALAD, ANKLE1, ANKRD22, ANKRD33B, AOAH, ARAP3, ARF4, ARG1, ARHGAP32, ARL4A, ARRDC3, ART5, ASB13, ASF1B, ATG4A, ATOSB, ATP10A, AURKB, AXL, B4GALNT1, BABAM1, BATF, BATF3, BCHE, BCL2L1, BCL6, BCO2, BHLHE40, BIRC5, BLVRB, BMX, BPGM, BST2, C4BPA, C4orf33, C5AR1, CA2, CADM1, CALCRL, CALR, CAMKK1, CAPNS1, CARD8, CARD9, CARHSP1, CARMIL3, CASTOR2, CCDC24, CCDC28A, CCDC42, CCL24, CCNDBP1, CCNJL, CCR3, CCR4, CCR5, CCRL2, CCS, CD14, CD163, CD1A, CD300H, CD36, CD82, CD8A, CEBPA, CECR2, CENATAC, CENPO, CENPT, CERS4, CFAP54, CGAS, CGRRF1, CHAC2, CHI3L1, CHST15, CIRSR, CKAP4, CKS2, CLEC14A, CLEC1B, CLEC4A, CLIC2, CLNK, CLRN3, CMAS, CMPK2, CMTR1, CMYA5, COL14A1, COL18A1, CORO6, COX16, COX17, COX7A1, CPT1A, CREB3L3, CREG1, CRHR1, CRISP2, CRISP3, CRISPLD2, CSF1, CSF1R, CST3, CST7, CTBP2, CTNND1, CUBN, CWF19L2, CX3CR1, CXCL10, CXCR5, CYB5A, CYP2J2, DAPK2, DBN1, DDX60, DENND11, DGKG, DHRS4L2, DHX58, DIXDC1, DLG3, DMTN, DNAH12, DNAJB13, DNAJB2, DOP1B, DUS2, DUSP12, DUSP5, DYRK3, DYSF, E2F2, EGFL7, EMILIN2, ENC1, EOMES, EPB42, EPS8, EPSTI1, ERCC6L, EREG, ERG, ERMAP, ERVW-1, ETFRF1, ETS2, ETV7, EXOC3L2, F7, FAM135A, FAM178B, FAM20C, FASLG, FBXO39, FBXO7, FBXO9, FCN2, FCRL5, FCRLA, FFAR2, FIS1, FLYWCH2, FN1, FNDC3B, FOXS1, GABARAPL1, GAREM1, GATA1, GCAT, GHITM, GLIS3, GMPPA, GNLY, GPAT4, GPNMB, GPR19, GRIN2A, GSTK1, GSTO1, GTSF1, GUCY2C, GXYLT2, GYPC, GYPE, GZMA, GZMH, GZMK, GZMM, H1-0, H1-3, H1-4, H2AC11, H2AJ, H2BC11, H2BC15, H2BC3, H2BC9, H3C15, H3C3, H4C1, H4C9, HAGH, HAVCR2, HBM, HBQ1, HBZ, HEMGN, HERPUD2, HES4, HGF, HHEX, HK2, HMBS, HMCN1, HMG20B, HNF4A, HOPX, HSF4, HSPH1, HTR7, ICAM4, IDO1, IFI6, IFIH1, IFIT3, IFIT5, IFNG, IFT27, IGSF10, IL10, IL18, IL22RA2, IL33R, IL5, IL9R, INMT, INO80C, IPMK, IRF9, IRS2, ISG15, ISG20, ITM2A, JOSD2, JPT2, KBTBD7, KCNB1, KCNT1, KDM6B, KEL, KIAA0513, KIF13A, KLF1, KLF4, KLF5, KLHL13, KLHL36, KLRC1, KLRC4, KLRD1, KLRG1, KLRK1, LGALS3, LGALS9B, LGI4, LONRF3, LRRC70, LRRK2, MAMDC2, MAOA, MAP1LC3B, MAP3K9, MAPK13, MAPK4, MARCHF3, MASP1, MAX, MCM10, MCM2, MED8, MEDAG, MEGF9, MERTK, MICB, MIOX, MITF, MMP25, MNDA, MOB2, MRC2, MS4A8, MSL1, MT-ND6, MTMR11, MX1, MX2, MYBPH, MYL2, MYOM2, NACC2, NATD1, NCOA4, NCR1, NECTIN1, NEMP2, NETO2, NFE2, NHEJ1, NIPAL1, NIPAL4, NKG7, NLRP12, NME4, NOS2, NPR3, NRP2, NTN4, ODAD2, OLFM1, OSCP1, OSM, P2RY13, PACSIN1, PADI4, PARM1, PARP11, PARP3, PCDH18, PCTP, PDGFB, PDXK, PDZD11, PDZK1IP1, PEF1, PFKFB2, PFN2, PHETA1, PHOSPHO1, PIN4, PKN3, PLAC8, PLBD2, PLEKHA5, PLK1, PLSCR1, PLXNB2, PM20D2, PMAIP1, PODXL2, POU2F2, PPARGC1B, PPFIBP2, PRF1, PRXL2A, PSMF1, PYY, QPCT, RAB11FIP4, RAB3IL1, RAB8A, RAD23A, RBM38, RBM48, RBX1, REEP1, REPS1, RGCC, RGS1, RHAG, RHCE, RHEX, RHPN2, RIGI, RIN2, RMI1, RNF128, RP2, RSAD2, RSPH9, RTN4R, RTP4, RUNDC3A, RUSC2, S100A11, S100A6, S1PR5, SAMD3, SCRG1, SDS, SEC62, SEPTIN12, SERINC2, SERPINB8, SERPING1, SGK1, SGK3, SH2B2, SH3BP5, SH3PXD2B, SHE, SHISA5, SHOC1, SHTN1, SIAH2, SIGLEC1, SIRPD, SLAMF8, SLC11A1, SLC15A2, SLC16A14, SLC16A6, SLC16A7, SLC25A38, SLC2A13, SLC38A5, SLC4A1, SLC5A2, SLCO2B1, SLFN14, SLPI, SMIM5, SMOX, SMTNL1, SNCG, SP100, SPARC, SPC24, SPINK4, SPP1, SRSF12, SRXN1, SS18L2, ST3GAL5, STAC3, STEAP3, STEAP4, STMP1, STOML1, STOML2, STXBP1, SYNC, SYT11, SYT3, SYTL2, TAX1BP1, TBC1D8B, TBX21, TCN1, TECTA, TGFBI, TIGIT, TJP2, TLR9, TMCC2, TMEM14C, TMEM156, TMEM225B, TMEM229B, TMEM37, TMEM86B, TMPRSS13, TNFRSF19, TNFRSF21, TNFSF10, TNFSF11, TNNI2, TNS3, TOR3A, TP53I13, TP73, TPPP3, TRAK2, TRIM10, TRIM58, TRIM72, TSKU, TSPAN2, TSPO2, TTF2, UBAC1, UBALD1, UBB, UBE2C, UBE2O, UBL7, UBTD1, UPP1, UQCR10, UQCRH, UROD, UROS, USP18, USP35, VASH1, VLDLR, VNN1, VPS37C, VSIG10, VSTM4, VWA7, WDFY3, WFDC12, WLS, WSCD1, XIRP2, YIPF3, YOD1, YPEL3, YPEL4, YPEL5, ZBP1, ZFYVE9, ZMAT5, ZNF467, ZNF514, ZNF618, ZNF648, ZNHIT1, ZSWIM1
